Paper: PMC7388476
Gene lists read by software from the paper's tables and supplementary files (Rummagene). Names were converted to human gene symbols, whatever the organism studied; row order is not kept.

Column: 13046_2020_1646_MOESM13_ESM.docx-0-Gene_Symbol
Caption: IFI**6**  Additional file 13: Table S6. The 167 mRNAs predicted to be coexpressed with IFI6 in all four GEO datasets
Genes (167): FEN1, RRP15, GPX7, PARK7, SNCA, CXCL10, PPP1R15A, TXNRD1, SELENOS, DNAJC9, CBX3, CHST11, ITGB4, TRH, CTSV, MCM10, MARS1, WARS1, GPX5, PCLAF, ELF4, CKAP2, TBC1D5, IPO9, IFI44L, DTL, DPP3, ADAM10, IFI35, FANCD2, CHRNA7, FUNDC1, IRS1, POLA2, EFHD2, CDC25C, NMI, ELAPOR1, SOD2, NASP, ARL6IP1, MYC, RRM2, STIL, NFE2L1, IVNS1ABP, TMEM161A, ASPM, COL1A1, TLR2, PDIA2, NF1, GBP1, FUS, PCK2, EGFR, PPARG, MICB, ATP2A2, GALNT2, SMAD6, RRAGA, PNPT1, CCNA2, PENK, GTSE1, TGS1, CDC20, P2RX2, ARPC1B, TAP1, ATP2C1, GBA1, HERC5, GTF2E1, HJURP, BMPR2, HSP90AA1, FIRRM, SOD3, NOX4, CDC6, ISG20L2, DDX60, APOL1, BCL2L11, MELK, TGFB2, ITGA6, PYCR1, IFIT3, NCAPG, FGFR2, ADAR, LSM5, GPX1, CKS2, CYBA, CRLF2, GNPAT, ZWINT, MET, SIRT2, MMP12, NADK, DAB2, PRDX2, FSCN1, TGFBI, HNRNPA2B1, LAMC2, NFE2L2, ENY2, IRF9, UBE2L6, MMP1, EPHA8, TPX2, MKI67, MSRB3, KPNA2, SNX10, NUP62, DDIT3, ALB, PSMB9, PRDX1, BIRC5, LY6E, BCAS3, LPCAT1, PDIA3, PANX1, STAT1, IFI44, XAF1, DDX18, DNMT3B, STK24, MYB, EIF4G1, PSMB2, MSN, PARP12, LAMA3, EIF2AK3, CXCL11, UCP3, CRIPTO, RPTOR, SMC2, NPPA, E2F3, DSC2, ERP27, ATF3, GCGR, RPN1, GAS2L1, FSTL1, BMP2, GMNN, CDK1, CXCL1, MTHFD2, KIF2C, FADS1
